Source: Rummagene, which extracts columns of genes from supplementary tables. Genes are given as human symbols even where the study used another organism, and not in the table's order.

Genes (5): ABAT, ABCA1, ABCA3, ABCA5, LMTK1
Column: btaf039_supplementary_data.pdf-8-Unnamed_1; btaf039_supplementary_data.pdf-8-Unnamed_3; btaf039_supplementary_data.pdf-9-Unnamed_1; btaf039_supplementary_data.pdf-9-Unnamed_3; btaf039_supplementary_data.pdf-10-Unnamed_1; and 19 more

Genes (30): ADRB2, AKT2, AKT3, ANPEP, APP, CA12, CA2, CCN2, CDK7, CXCL8, CYP3A5, DDC, DERL1, DNMT1, DNMT3A, EIF2AK4, ELOVL6, EPAS1, FGF2, FUS, GFPT1, GPR84, HPRT1, IFNAR2, IGF1, IL13RA1, IL18, IL1R2, IRF5, KLF5
Column: btaf039_supplementary_data.pdf-45-Gene

Genes (32): LRRK2, MAP3K5, MAPK10, MAPK8, MAPK9, MMP2, NT5E, OXGR1, PARP2, PCSK9, PGF, PIK3CA, PIK3CB, PIK3CD, PRKCB, PRLR, PSEN1, PSEN2, ROCK1, ROCK2, RRM2, SMAD7, SNCA, SOCS3, SOD1, TARDBP, TGM2, TLR7, TLR8, TLR9, TNFRSF18, TNFSF13
Column: btaf039_supplementary_data.pdf-46-LGALS3

Genes (21): ADCY3, ADCY6, ADCY9, ADORA2A, ADRB2, CHRM3, GABBR1, HTR4, NR3C1, PINK1, PML, PPARA, PPARD, PRKAA1, PTGFR, RAP1A, RARA, RARB, RARG, SREBF1, TERT
Column: btaf039_supplementary_data.pdf-47-gene

Genes (30): ACSL6, ADGRF1, APOM, ATOX1, BAG6, BCL9, BUB1B, CEBPA, CIRBP, DYRK4, ECSIT, F10, HOXA10, IL13, KDR, MAP3K3, MAP3K5, NDUFA3, NPRL2, PTCH1, PUDP, RBM8A, RPP38, RPS3A, SMURF2, STK10, STK26, TBX2, UBE4A, WHR1
Column: btaf039_supplementary_data.pdf-48-Gene

Genes (35): ADGRF1, AKAP13, APOM, ATOX1, BAG6, BCL9, CALCOCO2, CAPG, CEBPA, CIRBP, DUT, EWSR1, F10, GLUD1, HOXA10, INPP4B, MAP3K3, MAP3K5, NDUFA3, NPRL2, PUDP, RALB, RETREG3, RNASET2, RPP38, RPS3A, SDF2L1, SMURF2, SOS1, STK26, TBX2, TFCP2, UGT1A9, WHR1, YAF2
Column: btaf039_supplementary_data.pdf-49-ACSL6

Genes (5): ACSL6, LONRF2, PGK1, PSMA8, ZNF432
Column: btaf039_supplementary_data.pdf-50-CDK6

Genes (26): ACTN2, AK1, ARHGEF19, BAG6, CCNC, CCND3, CHEK1, CISD1, FRS2, GPR87, HLA-DRB3, IL2, MARK1, MECP2, MFAP4, NKIRAS2, PLK1, PRNP, RHOBTB1, RNF10, RNF20, SQOR, TIMP2, TRAF3, ZNF165, ZNF285
Column: btaf039_supplementary_data.pdf-51-Gene

Genes (25): ACTN2, AK1, ARHGEF19, BAG6, CCNC, CCND3, CHEK1, CISD1, FRS2, GPR87, HLA-DRB3, IL2, MECP2, MFAP4, NKIRAS2, PLK1, PRNP, RHOBTB1, RNF10, RNF20, SQOR, TIMP2, TRAF3, ZNF165, ZNF285
Column: btaf039_supplementary_data.pdf-52-NKIRAS2

Paper: PMC11842052
